Paper: PMC5871832
Source: Rummagene, which extracts columns of genes from supplementary tables. Genes are given as human symbols even where the study used another organism, and not in the table's order.

Column: 41698_2018_50_MOESM2_ESM.xlsx-S1C-small_mutations-ensid
Caption: 3, and 5, as well as chromosome-wide copy loss of chromosome 6 (Supplementary Figs. **S1**)  Supplementary Table S1(XLSX 8600 kb)
Genes (40): MYT1L, CRYAA, ZNF385A, MYO10, EPB41L2, AKR1C2, KIF3C, TSEN15, RUBCNL, FOXN3, TRIOBP, CAMTA2, ODAD2, ST8SIA2, KIF16B, RHOA, NTRK2, GMPPB, GPC6, HOXD1, LRP1B, ABCA12, HOXD12, MYO3A, BCR, RRP12, OR1L6, CDH2, GPBP1L1, NFKBIZ, CARD10, RIMS2, BYSL, DNAH17, TP53BP1, CDKN2A, SART3, GJD3, KEL, GUCA1B

Column: 41698_2018_50_MOESM2_ESM.xlsx-S1C-small_mutations-hugo; 41698_2018_50_MOESM2_ESM.xlsx-S1C-small_mutations-hugo_snv; 41698_2018_50_MOESM2_ESM.xlsx-S1C-small_mutations-hugo_drug
Caption: 3, and 5, as well as chromosome-wide copy loss of chromosome 6 (Supplementary Figs. **S1**)  Supplementary Table S1(XLSX 8600 kb)
Genes (41): ODAD2, NTRK2, TP53BP1, RRP12, KIF16B, EPB41L2, CRYAA, KEL, RUBCNL, MYO3A, TSEN15, OR1L6, GMPPB, CDKN2A, MYO10, OR8K3, GPC6, CDH2, NFKBIZ, ZNF385A, FOXN3, GUCA1B, RIMS2, MYT1L, BYSL, ABCA12, BCR, DNAH17, CARD10, GJD3, SART3, LRP1B, ST8SIA2, HOXD12, TRIOBP, KIF3C, GPBP1L1, HOXD1, CAMTA2, AKR1C2, RHOA

Column: 41698_2018_50_MOESM2_ESM.xlsx-S1C-small_mutations-hgnc_prev_symbol
Caption: 3, and 5, as well as chromosome-wide copy loss of chromosome 6 (Supplementary Figs. **S1**)  Supplementary Table S1(XLSX 8600 kb)
Genes (15): MYO3A, GJC1, HOXD12, KIF16B, CDH2, RIMS2, TSEN15, ST8SIA2, ZNF385A, ABCA12, RRP12, TRIOBP, OR1L6, DNAH17, CRYAA

Column: 41698_2018_50_MOESM2_ESM.xlsx-S1D-structural_variants-gene1
Caption: 3, and 5, as well as chromosome-wide copy loss of chromosome 6 (Supplementary Figs. **S1**)  Supplementary Table S1(XLSX 8600 kb)
Genes (23): RTN1, TXNRD3, NOS1AP, DMRT1, ACVR1C, ZNF385D, ARMC6, AKAP9, NAV2, DGLUCY, STK10, THRB, SMYD3, HDHD2, LHFPL6, RTTN, FRAS1, BOC, SCFD2, RNF13, ATXN1, SLC35F3, PIK3R1

Column: 41698_2018_50_MOESM2_ESM.xlsx-S1D-structural_variants-gene2
Caption: 3, and 5, as well as chromosome-wide copy loss of chromosome 6 (Supplementary Figs. **S1**)  Supplementary Table S1(XLSX 8600 kb)
Genes (18): RERG, IFT172, RARS2, DPP6, GREM2, IL1RAPL2, BOC, TXNRD3, YTHDC2, NOS1AP, NCAN, TMEM178A, FSTL4, ZNF385D, PAK2, SYTL2, THRB, PREX2
